Source: Rummagene, which extracts columns of genes from supplementary tables. Genes are given as human symbols even where the study used another organism, and not in the table's order.

Genes (104): DUSP1, FAM43A, DTD2, TLE3, ENPEP, PTPRB, SCN10A, BOD1, CAMK2D, ANXA4, ATXN1, SCN5A, AUH, DOK2, LZIC, UBE2D3, SLC1A4, THRB, CGNL1, GSDMB, CEP44, ABHD17C, SPATS2L, RBM19, ANTXR2, REEP3, FRMD4B, GARIN1A, PIGX, ELK4, COL6A1, NEBL, GJA1, SMIM29, USP48, IKBKE, BHLHA9, PITX2, HIP1R, NAV2, GNB4, IFNW1, GOSR2, SLC22A24, PDCD4, AKAP6, AOPEP, ROS1, WNT8A, PHLDB2, TES, FBRSL1, PHLDA1, PFDN1, VANGL1, SUMO4, TNFSF12-TNFSF13, CDK6, ZFHX3, TMEM40, WIPF1, LCP1, SLC45A4, SLC22A17, FGF8, FBXO32, DPF3, HLA-DMB, ELOVL3, NEUROG2, SUN1, CAV2, TMEM176B, YARS2, NACA, ASXL2, GJA5, WDR1, STH, ATOH7, MICU2, ENPP6, USP3, CFL2, KCNJ5, TUBA8, MSL2, ZFAT, HPS3, SYNE2, PPFIA4, ADAR, HERC1, RPA3, SULF2, IL6R, ATXN2L, UBAC1, CASZ1, ZNF664, IRF2BPL, MTSS1, CUX2, KCNN2
Column: aging-12-103615-s001..xlsx-Sheet1-Unnamed_12
Caption: and showed a significant association with AF in GWAS and EWAS (Figure 2 and **Supplementary Table 1**)

Genes (83): DPF3, FBRSL1, CAV1, AKAP6, SPATS2L, XXYLT1, KCNN2, MAPT, TUBA8, SCN5A, DNAH10, CASZ1, CDKN1A, HERC1, PKP2, KCND3, KIF3C, ANXA4, GNB4, CASQ2, NAV2, SUN1, WNT8A, PSMB7, PHLDB2, GMCL1, PTK2, CEP68, AOPEP, CCDC92, USP34, SYNE2, CYTH1, OPN1SW, ZPBP2, IGF1R, FRMD4B, SIRT1, FBXO32, ABHD17C, NUCKS1, SLC9B1, ALPK1, ATXN1, RBM20, SYK, REEP3, HBEGF, NACA, CYP21A2, LHX3, THRB, CDK6, NEBL, IL6R, CUX2, CAND2, SCN10A, SLIT3, XPO7, PAK2, GJA5, PITX2, CAMK2D, UST, SH3PXD2A, HAND2, PPP2R3A, KCNN3, ZFHX3, WDR1, LRRC63, NKX2-5, SLC22A25, KCNJ5, PPFIA4, SPATC1L, USP3, UBE4B, DGKB, MYH6, KCNH2, HIP1R
Column: aging-12-103615-s001..xlsx-Sheet1-Unnamed_13
Caption: and showed a significant association with AF in GWAS and EWAS (Figure 2 and **Supplementary Table 1**)

Paper: PMC7521544
